Paper: PMC12299703
Source: Rummagene, which extracts columns of genes from supplementary tables. Genes are given as human symbols even where the study used another organism, and not in the table's order.

Column: sensors-25-04476.nxml-Table_3-Participant
Genes (10): C2 C4A C3 C9 C7 C6 PLAC8 C12orf57 SUPT20H C5
